Paper: PMC8592995
Source: Rummagene, which extracts columns of genes from supplementary tables. Genes are given as human symbols even where the study used another organism, and not in the table's order.

Column: 41598_2021_1554_MOESM3_ESM.xlsx-Significant_Clusters-Unnamed_10
Caption: empirical K-means clustering and assessed glycoprotein clusters at each dose of androgen. We generated **2**  Supplementary Information 3
Genes (5): PRMT1 PTMS CNPY2 CNOT1 RPL26

Column: 41598_2021_1554_MOESM3_ESM.xlsx-Significant_Clusters-Unnamed_11
Caption: empirical K-means clustering and assessed glycoprotein clusters at each dose of androgen. We generated **2**  Supplementary Information 3
Genes (5): FUS ACTN1 DLGAP1 RPL22L1 PSAP

Column: 41598_2021_1554_MOESM3_ESM.xlsx-Significant_Clusters-Unnamed_12
Caption: empirical K-means clustering and assessed glycoprotein clusters at each dose of androgen. We generated **2**  Supplementary Information 3
Genes (5): EEF1E1 SFPQ EEF1G RPS2 RBBP4

Column: 41598_2021_1554_MOESM3_ESM.xlsx-Significant_Clusters-Unnamed_13
Caption: empirical K-means clustering and assessed glycoprotein clusters at each dose of androgen. We generated **2**  Supplementary Information 3
Genes (5): ECI2 NUDT21 RPS12 RPL9 APEH

Column: 41598_2021_1554_MOESM3_ESM.xlsx-Significant_Clusters-Unnamed_14
Caption: empirical K-means clustering and assessed glycoprotein clusters at each dose of androgen. We generated **2**  Supplementary Information 3
Genes (5): EDF1 HNRNPH1 RPS10 RPLP0 RPL4

Column: 41598_2021_1554_MOESM3_ESM.xlsx-Significant_Clusters-Unnamed_15
Caption: empirical K-means clustering and assessed glycoprotein clusters at each dose of androgen. We generated **2**  Supplementary Information 3
Genes (5): RANBP2 EWSR1 SNRNP200 KRT18 RPS19

Column: 41598_2021_1554_MOESM3_ESM.xlsx-Significant_Clusters-Unnamed_16
Caption: empirical K-means clustering and assessed glycoprotein clusters at each dose of androgen. We generated **2**  Supplementary Information 3
Genes (5): EIF2S2 RPS16 RPL27A PSMD14 H6PD

Column: 41598_2021_1554_MOESM3_ESM.xlsx-Significant_Clusters-Unnamed_17
Caption: empirical K-means clustering and assessed glycoprotein clusters at each dose of androgen. We generated **2**  Supplementary Information 3
Genes (5): MAN2B1 RPL37A SNRPA1 FECH RPS29

Column: 41598_2021_1554_MOESM3_ESM.xlsx-Significant_Clusters-Unnamed_18
Caption: empirical K-means clustering and assessed glycoprotein clusters at each dose of androgen. We generated **2**  Supplementary Information 3
Genes (5): RPL13 CREG1 RPS7 RPL18A H1-5

Column: 41598_2021_1554_MOESM3_ESM.xlsx-Significant_Clusters-Unnamed_19
Caption: empirical K-means clustering and assessed glycoprotein clusters at each dose of androgen. We generated **2**  Supplementary Information 3
Genes (5): NUP98 RPS14 RBBP4 KRAS RPL12

Column: 41598_2021_1554_MOESM3_ESM.xlsx-Significant_Clusters-Unnamed_20
Caption: empirical K-means clustering and assessed glycoprotein clusters at each dose of androgen. We generated **2**  Supplementary Information 3
Genes (5): FUCA1 NUP214 RPS18 SUB1 USP10

Column: 41598_2021_1554_MOESM3_ESM.xlsx-Significant_Clusters-Unnamed_21
Caption: empirical K-means clustering and assessed glycoprotein clusters at each dose of androgen. We generated **2**  Supplementary Information 3
Genes (5): HEXB RPL15 SERBP1 RPL3 RPS6

Column: 41598_2021_1554_MOESM3_ESM.xlsx-Significant_Clusters-Unnamed_22
Caption: empirical K-means clustering and assessed glycoprotein clusters at each dose of androgen. We generated **2**  Supplementary Information 3
Genes (5): HSPD1 RPL13A UFD1 RPL23 RPL8

Column: 41598_2021_1554_MOESM3_ESM.xlsx-Significant_Clusters-Unnamed_23
Caption: empirical K-means clustering and assessed glycoprotein clusters at each dose of androgen. We generated **2**  Supplementary Information 3
Genes (5): HNRNPUL2 ERO1A RPS9 RPS27A PDHB

Column: 41598_2021_1554_MOESM3_ESM.xlsx-Significant_Clusters-Unnamed_24
Caption: empirical K-means clustering and assessed glycoprotein clusters at each dose of androgen. We generated **2**  Supplementary Information 3
Genes (5): GCC2 PPP2R2A LGMN ETFA EIF4A1

Column: 41598_2021_1554_MOESM3_ESM.xlsx-Significant_Clusters-Unnamed_25
Caption: empirical K-means clustering and assessed glycoprotein clusters at each dose of androgen. We generated **2**  Supplementary Information 3
Genes (5): ACAT1 KHSRP PYM1 CORO1B RPS20

Column: 41598_2021_1554_MOESM3_ESM.xlsx-Significant_Clusters-Unnamed_26
Caption: empirical K-means clustering and assessed glycoprotein clusters at each dose of androgen. We generated **2**  Supplementary Information 3
Genes (5): RPL36 ERP29 PSMB7 RPL27 SRRM2
